Gene lists read by software from the paper's tables and supplementary files (Rummagene). Names were converted to human gene symbols, whatever the organism studied; row order is not kept.

Genes (1296): CRB1 SDC1 LRRC17 SEMA6D WNT5A FGF10 B4GALT6 SYT6 LAMC3 EFEMP1 SALL1 TRPC6 LRRIQ1 CALCB SLC2A12 AOX1 FYCO1 CRHBP HPGD GFRA1 TNNT3 KANK4 GDPD2 ST8SIA4 ARHGAP42 NPFFR1 CPNE2 PCSK5 RIT2 NPY2R DDAH2 MYRFL LRRC36 PRKCH KCTD4 SDR16C5 PLA2R1 NTSR1 ACSS1 RUNX2 TCF15 RAB3B CMTM7 DPYSL3 SPP1 VSX1 SLCO5A1 SNTG2 NTNG2 STK32B DDC PDE1A KCNS3 TRIM67 TMEM132D ANKRD34B RGS8 TMEM26 KCNH5 COL16A1 ITM2A GLUL PLA2G4A F3 GLIS3 CDH6 HS3ST5 ASIC1 PCSK1 PIEZO2 SORCS3 LMO2 CCBE1 CDH20 CYP26A1 GEM GULP1 TGFA CXCL14 DEPDC1 KCNMB4 ASCL1 GRIK3 TMEM163 NR2E1 CCDC60 SNCAIP PDZRN4 GDF7 WNT5B SEMA3E PLCH1 KCTD6 CA4 PALMD PTGFR EXPH5 IGF2BP3 PRKCQ INF2 RASL11B MUSK RSPO3 PTGS2 GRK5 ZNF641 GPR26 DCX FAM163A BLM DOCK8 AHR ADAMTS9 NXPH4 PTPN13 ETV6 TMEM72 GRIN2C GPC4 FMO1 NPY1R ABCC4 COL13A1 MRC1 FRZB NFE2L3 RYR3 OSBPL3 CNTN6 RORB RASSF7 RUNX1 LOXHD1 COL12A1 GNAT3 CDH22 SHD N4BP3 DENND2D PKP1 MORN5 TENM1 CHRDL1 SPON1 JAM2 SCUBE1 CA10 PRLHR MID1 STEAP3 LSP1 UTRN RBPJL WNT7B DACH2 PTPN14 LRP4 CCDC80 ERC2 SOX4 INTS12 BMP3 DPT SFMBT2 PDCL2 LHCGR DUSP4 ABRACL NECAB2 EMID1 MCF2 TRIB2 RGMA KCNJ2 FAM222A CFAP58 RXRG BCHE GABRA5 IL15RA STXBP6 PELI2 BEST3 IGSF10 HPSE TGFBR1 COL18A1 CDH23 MEIS2 SOX6 SLITRK5 ASIC4 SLC35F4 SCNN1G FRMPD1 E2F5 KCNJ1 DRD5 ABCA4 SCGN MMD2 BDKRB2 MCOLN2 PAWR ANKRD29 KLHL13 CHRNA3 VAV3 TMEM114 SFRP2 CAV1 BARD1 TMOD1 PDPN LIN28B ADAMTSL1 ZNF423 LCP1 BTC UNC5C ADORA2B PTPRB PLCL1 PTH2R RARB SLC6A2 POU6F2 ALDH1L1 CBLN1 ST8SIA2 ALDH1A3 MLIP TSHZ3 EPN3 ATF7IP2 CD36 BSPRY CTNNA3 CNTN3 ARSJ F2R SRGAP1 SLC25A48 NMBR ST6GALNAC5 ABCB5 ETV1 GPR156 SAMD3 COL1A1 IBSP RHOBTB2 TNS1 TNFSF15 DSCAM ARHGAP31 RXFP2 ZSWIM7 STAMBPL1 PLXDC2 NEGR1 EPHB6 RGS10 SEC24D ALDH1A2 PRR16 EPS8 GPRC5C ST18 SRPX ERMN ITGA2 ROBO2 NEK3 DOCK10 IL13RA1 PLS3 CACNA1E ADRB3 AFAP1L1 FAT1 KIF26A MSR1 CXXC5 SEMA3A CUX1 FSTL5 LAMP5 OTOF MYPN CHST11 IGFBP3 KCNG3 LGR6 ADAMTS1 FRMD4B CRISPLD1 PCDH20 HMBOX1 PTGDS NEDD9 FGD6 COL4A3 SMOC2 JAG1 CHRNA5 PPP1R1B SSTR3 LIPC PTPN3 ARPP21 SHROOM3 XYLT1 ADAMTS12 VIPR2 GAB1 DKK1 ARHGAP18 ANXA3 MBP SEMA3C GRIN3B ABI3BP KCNK10 TMEM182 NES CFTR VIP PRKG2 CYBRD1 KIT THSD4 PRKCG ITGA11 EOGT ERN1 UNC5B ATP11C TSPAN18 ITGBL1 AGT FLI1 ROR2 FAT3 PRKG1 ARPC5 LYPD6B EGF RHOU RGS6 AVPR1A PCED1B KCNG1 NTN1 TM6SF1 PROX1 DNAJC5B ACOX2 BCL11B GPR88 MYO3B SV2C NACC2 ZNF703 NID2 OSTN MASP1 SH3RF2 INPP5J FRAS1 C1QL2 APOD SLC7A3 PLAT CCDC141 PLK2 MME CABP7 LUZP2 EGFR CYYR1 KCNJ5 RASSF3 LAMA2 ADAMTS16 AR TP53I11 LCP2 MEPE PRLR TAC1 MAOA KCNN4 TSPAN12 ITGA9 MYO3A NPPC AFF2 RNF182 PLD5 CACNG5 FREM1 MCTP1 ITIH5 ENOX1 NFIB RBP4 LCA5 SYT9 KCNT2 PTPRU ADAMTS17 PGR LYPD6 NXPH2 COL4A1 SEMA3F CACNA2D3 ERBB4 PDE1C ADAMTS18 OCA2 SGCZ SCN9A DDR2 LTBP1 ARHGAP25 PLCZ1 NTNG1 GFRA2 ITGA7 NRGN RTN4RL2 EPHA3 HOMER2 PPP2R5A PPP1R3B ZBBX ST6GAL1 TLL1 ANO1 DACH1 KHDRBS2 ADAMTS2 CLDN1 LACC1 TOX3 WNT16 COL4A4 ADAM33 LDLR DRD2 HOMER3 ITGAX TP53INP1 ITGA4 CCK TTC39A OLFM3 PCDH18 TMCO4 CA2 VWA2 TMEM39A PLD1 ITM2C B3GALT2 COLEC12 PREX2 NDRG2 UNC13C KCNIP4 IGSF21 MAGI2 ADAMTS5 LAMA4 CBLN2 CXCL12 LRIG3 RAPGEF5 MYO1E NPAS2 CA9 FNDC1 DNAH6 CRYBG3 FABP7 ACVR1C NYAP2 GRIN3A PDGFRB LRP2 FAM162B PDE3A CDH4 TEX15 RANBP3L SPAG17 MMP16 GRIK1 HEY1 VCAN HTR3B EDNRB DNAAF1 KLHL1 GPX3 CUX2 GGH SEZ6 SLC2A9 PRTG LHFPL3 ABCB4 TCF7L1 ANXA4 RNF144B SPTLC3 CRABP1 HAPLN1 NDUFA8 CAV2 SYT4 HSPB6 HTR7 INHBB MC4R TEC PTPRK B2M FGF12 CDR2 PDGFC CUBN THSD7A KCNC2 COBLL1 PDE11A DPP4 CLSTN2 GRIN2A STAT6 DRD3 MGAT4C SLIT2 MPDZ EDIL3 ELMO1 KCNS1 SMOC1 RGCC SPATC1 GALNT10 FIGN ZBTB18 NKAIN1 SLCO1C1 KCNQ1 RRAD ISG20 SLC7A2 HTR3A CCNG2 CCDC178 BCAM HYDIN TPD52L1 SHISA9 IER5 KIF26B NETO2 WNT3 P3H2 EYA4 COBL MAEL RALYL COL5A1 SPARCL1 SST BCL11A SPSB4 STK32A KLHL40 DENND2C TNFAIP3 TRPV6 FGD3 SLIT1 MAMDC2 HEG1 BRINP3 ST6GALNAC2 NGEF SHISA2 ENPP2 FLT3 SEMA5A PPM1J DLGAP2 ITGA6 CSPG4 TRPS1 LUM STAT4 FGD5 SNCG GRM1 TRHR SLC24A2 FAM89A KDR LSS LRTM1 TRIM55 CA5A APLF GLIS1 RET RAB31 RBM20 ETS1 DKK2 CPLX1 C1QTNF7 RAC2 CACNB4 HEPACAM CSGALNACT1 PTPRT ADAMTS3 LRRC55 CPM PAPSS2 RHBDL3 NKAIN3 SEZ6L CNTN5 PLXNA2 SLC22A3 RGMB STYK1 RPS6KA2 KLHL4 PARD3 ADAMTS6 TOX STON1 CDV3 TNNT2 TRPM3 SPATA13 DYSF COL6A5 PHLDB3 USP43 ERBB3 PERP NID1 RSPO2 PLSCR5 SGCD HHAT CA7 FLT1 CDHR1 HGF BMP2 PREX1 IL15 FAM124A ABI3 KCNE4 CHSY3 SRGN ADRB1 IMPA2 SCN5A TIPE3 HEPH GRIK4 PDGFRL ADAMTSL3 CALD1 EFHD2 RPRM VWC2L SOCS2 TRIOBP PKP2 MFSD2A PLEKHH2 CRIP3 C1QTNF1 SLC30A3 EDNRA G0S2 KCNN3 FAM107A PLOD2 PLSCR4 DYNC2H1 MPPED2 PALD1 SLC24A4 FADS2 PCSK2 CHRM2 PLEKHG1 FAT4 PDE9A HS3ST3A1 KCNQ4 BDH2 VRK1 PPFIBP2 UST TGFBR2 NKX2-8 GUCY1A2 ACSM4 SERPINE2 SMC2 OPRM1 HSPB3 CALB1 RPH3AL EGFL6 TYR SGK1 GRIA3 LIN7A FILIP1 LMCD1 SPOCK3 SLC9A9 B3GAT2 SLC27A6 PLCG2 LMAN1L GLI3 CAPN5 ENPEP MYH11 ARHGAP29 IL31RA ANTXR2 ARHGAP28 CACHD1 GRIA4 FAM114A1 WDR86 HCRTR2 BMPER CRTAC1 COCH SOX13 TNNT1 PDGFD CHL1 LRFN2 CBLC SLC7A11 OXTR SCTR ART3 GPR153 TDRD5 KIAA1217 RSU1 UNC5D CCDC150 EDA NTN4 PPARGC1A ADCY7 SYT10 RASGRP1 VRK2 ZFPM2 SLC5A8 TNFSF11 CRYAB LMO4 CPNE5 THBS1 FJX1 AGBL1 PROM1 MDFIC HIF3A SHISA8 TPH2 GSG1L GHR MN1 PLXNB1 AARD ADAMTSL2 FAM20A TRPC4 LMO3 NPY PARP12 LRRK1 FMN1 CEMIP MET CA3 ANKFN1 RCAN3 CALB2 GAP43 SLC35F2 STON2 GCH1 CCDC88C KCND2 WNT10B VASH2 PLA2G7 NUGGC AQP4 GPR39 CYP19A1 PLCB4 DNAH2 RGS16 RGS22 CBLN4 VGLL3 MYB TRAM2 DGKB VSTM2A ELOVL7 CDCA7L SMTN ADRA1D SRPK3 PDGFRA TMEM132C TSPAN14 MYBPC1 MAN1A1 VWA5B1 PTK2B EPHA4 CA8 C1QL1 BCO1 KCNIP3 PAX6 MEGF11 MOXD1 PXDN COL11A1 ARHGEF28 NDRG1 NRXN3 SYDE2 COL5A3 IL20RA HRH1 LDB2 ABCC3 IGFBP5 HNMT MYO16 TSHZ2 KCNMB1 HCRTR1 ARHGEF2 GJC1 ALK DSP ST8SIA6 SLC9A4 COL6A2 BHLHE40 FRMD3 SLC7A8 PTPRH SP5 NFATC2 SCML4 OPRK1 SPHKAP CLDN11 NECAB1 KCNK13 SCUBE3 PTCHD4 MDGA1 SLC1A2 EDARADD CDKN1C NKD2 TRPC5OS FAM181A TRPC7 SERPINF1 LDLRAD3 LPCAT2 RAB34 NRP2 SLC38A11 AMIGO2 NR2F2 SLCO4C1 TLE3 KCNK9 KMO ARHGAP36 TLL2 MCTP2 LOXL1 ANGPT4 MYO5B PDLIM2 MEIS1 SH3BP2 CDCA7 PARP14 ADAMTS15 HNF4G PLS1 NMU CALCRL KHDRBS3 FHL2 ELOVL2 WFDC1 PTPRM GRP AIM2 FRMD6 TMEM132E TRHDE NPFFR2 FGFR2 ENPP1 CLIC5 GLRA3 SLCO2A1 ARAP2 LEF1 TNS3 TSPAN11 RELL1 ACAN MMEL1 NOX4 NSUN7 TOX2 MYO1D HS3ST4 HS6ST2 LRP8 POSTN NR1H4 IL12A TXLNB HPCA KLF7 GABRD ENOX2 MAGI1 RGS3 GRAMD1C FKBP5 BCAS1 IGSF1 BEGAIN HHIP SYN3 PACSIN3 NOX3 PROS1 FST SAG THSD7B COL9A1 FOXO1 SFRP1 FSTL4 GRID2 ENG EGLN3 DHRS3 IL12RB2 NRP1 SUSD5 C5AR1 SULF1 KIFC3 HPSE2 ISM1 IGSF11 ADRA1B S1PR3 GLI2 MYLK C1QTNF2 VAT1L NDST3 INSM2 CNIH3 ANXA2 TANC1 EYA2 CDC14A BCL2L11 PVALB KCNH8 LRRC2 HPCAL1 CDH24 ADAM12 ATP8B1 TMEM200C ZBTB7C NDNF CABP1 TNFAIP2 ATRNL1 ADRA2C ILDR2 PTCHD1 AFF1 COL19A1 ST6GAL2 DPF3 SLC4A4 MATN2 ARHGAP15 TGFB3 FAM167A WDR49 BLOC1S6 ARHGAP24 CACNA2D1 PRKCB SNCA NCKAP5 SLC26A4 ANKRD34C CD82 ADAM7 NELL1 TRPC5 B3GALT1 MAPK4 DRD1 HS3ST2 CMTM8 IL1R1 SRL HTR4 TINAGL1 CDH7 B3GALT5 CALN1 CADPS2 MAML2 DNAJC5G SYNDIG1L SATB1 HELB TTN FRMPD4 CACNA1I WFDC2 RORA PRDM1 CHD7 ANGPT1 PAQR5 ZFHX4 PENK COL25A1 CHRNA2 GPR6 TET2 CPNE8 TACR1 PPP1R1C MKX RXFP1 EPHB1 TMEM200A ACOT11 EPHA8 CRISPLD2 CREB3L2 PMEPA1 DUSP6 PLEKHA7 ZNF831 SHE PRDM8 SVEP1 TMEM123 SORCS1 PHLDB2 MYO1B RAB3IP DPP10 PIK3C2G PID1 MAP3K5 RREB1 TBL1X SP7 NNMT LZTS1 KIAA2012 SGCG CPVL CORIN SPACA1 GRPR NTSR2 SORCS2 COL8A1 CASP7 SV2B NPR3 DGKG FFAR4 RAI14 COL4A2 FBN2 DPYS CHRNB3 IGFBP7 SYNDIG1 SLC6A7 RAB3IL1 GRM8 PCBP3 ADAMTS8 LHX2 MAMLD1 NOS1 GOLIM4 ZPLD1 CA1 NRG1 GRB14 TRIM47 DCN RGS9 WIF1 ELL2 EMP2 WNT4 TMEM51 CHRNA6 DZIP3 HTR2A RELN GREM2 CHN2 TTC34 PAMR1 RUNX1T1 SLC9A2 CCDC85A IPCEF1 SDK2 NEDD4 ITGA1 NPSR1 VIM BMP6 ALS2CL BMP7 DGKH FHAD1 SOX9 ACKR3 NTF3 EREG NKX2-1 CYP27A1 RASL11A ARHGEF26 TRPV4 GPR149 SLIT3 DCLK3 CTCFL FBXL7 NPNT CD226 SCRG1 ANXA5 MEGF10 DISC1 HOPX WNT7A CRH MYH9 CHST9 ITGA8 MAML3 PLEKHD1 LRRC3B VSTM2B TRIM36 ZFHX3 KLHL14 CA12 EXO1 CASQ2 TEX26 DOC2B CD86 SUPT3H CASP6 AKAP5 CTTNBP2 CALCA CPNE4 DOK5 LRRC63 OPN5 ELFN1 EPSTI1 GALNT13 UACA CDCP1 TMEM255A CTSC CHST8 SORBS2 SULF2 BICC1 PDZD2 TRPC3 RHOJ MAP3K8 ADRA2A PTH1R PLXNA4 SEMA6A AKR1D1 DOCK5 CMKLR1 SYTL2 NWD2 PDE4D PTGIR TNFRSF19 TMEM233 CARD10 TRAF5 IQGAP2 ROR1 GLT8D2 COL5A2 LINGO2 ATP10A GXYLT2 PLCE1 TMCC3 EYA1 WSCD1 SLC38A4 SEMA5B TTC29 TACR3 ANKRD50 STAC CHODL COL14A1 LYPD1 CPLX3 PRRX1 TMC5 LRRC38 GPC5 GREB1L SLC16A9 SCN4B CEP152 KLF12 SDK1 NPAS1 GLDN MYBPHL GPR12 TNC WIPF3 LRRC1
Column: mmc2.xlsx-primate_MetaMarkers-gene

Genes (1334): IMPA2 TMEM204 KCNH7 SASH1 POC1A GABRA5 IPCEF1 TNNT1 DNASE1L3 DHRS3 ESRRG BCL2L11 L3MBTL3 GHR NGEF CALCA ZCCHC24 TOX KANK4 CHN2 ARPP21 NRROS CERK FAM163B MKRN3 VGLL4 TMEM144 MRAP FBXO17 CRHBP LHFPL5 ARFIP1 WIF1 ISOC1 ALCAM MYCN EPHB6 RNASE6 TM6SF1 ADAMTS8 LTF VRK1 RGS10 BARX2 HAPLN1 ASIC4 SBSPON TP53I11 PID1 DLL1 TRHDE TRPS1 PCSK1 PCDH7 KCNC3 LUZP2 FHIT GSG1L SLC25A24 RGMA TLL1 B3GNT8 CDC42BPG TNC CACHD1 GMNC SLA PIPOX GDPGP1 PCDH9 PBK ITGA8 MPDZ VIM IGFBP5 STC1 ADARB2 LIPG TMOD4 POU3F4 GPC6 ETV1 GRIN3A LRRC38 DTL CWH43 KCNJ2 MEI4 SOCS2 GPR149 PLXDC2 CD274 NCAPH RNF182 GDA FRMPD1 DYNC1I1 KIF23 CSMD3 PBXIP1 SST LDLR PDZRN3 MDGA1 ESM1 OPRM1 BMP6 TENM3 PDE3A MOXD1 FGF16 NPPA RORA CDK18 ST6GAL1 BTG4 CPS1 KLF10 THBS3 SLIT3 THBS2 VGLL3 ABCB5 PDLIM3 BMPER SFMBT2 KCNJ4 ARHGAP28 AP1S3 RGS8 RASSF6 LIMD1 LRRC17 SIK1 HS3ST4 SLC35D3 NRSN1 STARD13 GRM1 PDE5A CTSZ FXYD1 CACNG4 ADAMTS1 COL8A1 MSRB3 NKX2-1 PAPPA EFNA1 CPNE8 DOCK5 LRTM1 CADPS2 LRRK1 CACNA1S LZTS1 CRIM1 KCTD16 PLXDC1 GRIK2 ANKRD2 INSL6 MYO5B MMP11 MMD2 PRKG2 NEFL LMO1 DIP2A IL33 TENM1 TIMELESS POU2F1 FGFR3 MAN1C1 NT5DC2 HHIP NTN1 TMEM108 HMCN1 OSTN SHISA8 ELMO1 PCDH15 GREM2 GDF7 CDC14A ADORA1 NRG1 MYLK HCRTR2 NRXN1 SMOC2 MLIP GPX2 PRKCA CHD7 KIAA1614 BCL11B CDH6 EVPL CYB5R1 PWWP2B DRAXIN SYNPR ZAR1 ABCC2 ANXA13 NXPH3 ZNF436 PRKG1 TSHZ2 EYA4 SMPDL3A KCNAB3 KCNQ4 DIO2 PPP1R1C QPCT AGBL1 PLCL1 GRIK4 SLC9A2 LHX9 ARHGEF3 TAC1 HEPACAM ASCL1 RASL11B NOSTRIN IL20RA MAB21L1 GRM3 TMEM74 NRP2 MRO FER1L6 LAYN PAMR1 SLC7A3 CCDC102A HSD11B1 SPINT2 RUNX2 BDKRB2 CRLF1 TTN LAMC2 CRYGS ST3GAL1 TGFA LMO2 ACTN2 GEM ADAMTS16 TSHZ3 FAM124A RASD1 DACH1 SNX31 SVEP1 PTGDR LIFR KCNMB4 ADAMTS17 PTPRD MIMS2 EPS8 PRDM8 CELA1 KREMEN2 MCUR1 POSTN FGFR2 RIPK4 COL4A1 NTM RHBDL3 ALDOC GAP43 MITF MEGF11 CACNG3 NPY2R SOX13 ADAMTS3 RPS6KA5 NETO2 HS6ST3 BARD1 CA4 PTGER2 SORCS1 NECAB2 HOMER2 CHEK2 GRB14 CALN1 CA8 CD34 HS3ST1 FAM81A CTH SPHK1 TRPC6 ASTN2 SCML4 KCNK13 GLRA2 SLC1A3 CPLX1 NPFFR2 GPR139 SERPINF1 HDAC9 SMPD2 MET NGFR TOX3 GRHL3 PAWR VCAN SYDE1 CNP ANXA4 TAPBP ELFN1 PLOD1 PHACTR2 SMTN SYT9 SERPINI1 EPHB1 FAT4 HUNK LAMB1 VAT1 RND2 LRIG3 GFRAL ADRA2C SCEL LDLRAD3 C1QL2 GRIK1 FAM184B IL36R KCNT2 PDYN NPAS3 CPLX3 CARHSP1 NUCB2 ETNK2 DKK2 HCRTR1 MPPED1 PROK2 FMO1 DAAM2 PTGER3 GPR88 MYOF CSGALNACT1 NKAIN3 NMBR CCDC80 ZBTB7C IL7 JPH2 KCNA1 PIP5K1B HAUS8 WNT10A SNX7 DUSP14 ZNF804B ANKRD31 NTF3 MCTP1 INF2 BAIAP2 TACR1 AGT DCLK3 KCTD6 GAD1 CDH1 SYNDIG1L WNT7B CYP1B1 FREM1 KCNC1 CAPS2 ADAMTS6 CARTPT DOCK10 CCDC68 EPHA6 KHDRBS2 TNS3 GRIA4 PCDH20 KRT2 CRISPLD2 ADM ADAMTS12 SACK1B PDE6C SYDE2 INHBB ADAM28 GLP1R EDN3 KCNH5 SEMA3C CORO6 RTP4 F3 MAPK12 DMRT2 AMOT SAXO6 RYR3 INPP5J C1QTNF7 GPR101 BTC ACSS1 CRHR2 NR4A2 CACNA1E RAMP1 PCDH18 EMILIN2 ADAMTSL1 TSPAN9 PTPRR RASSF10 GPR151 COL6A2 CD63 THRSP KCNG4 ITIH5 SEMA5A ABHD3 RAPGEF3 COL4A4 HS3ST2 EDNRB ADAMTS18 IL34 FOXO1 FNDC1 CCK UNC5D ADAMTS13 IL17RD TMC5 SCUBE1 NYAP2 SUSD2 CDON INPPL1 STEAP3 PCDH19 LMO7 LEMD1 ITPR1 CLNK DNMBP NELL1 ITGA7 AHR GPC4 FAM107A GNG4 KCTD8 PLA2G3 LTBP2 COL11A1 PDGFRL AGMAT FOXO6 TH STAC TMEM123 DRD1 CNTNAP4 SLC41A3 SLC5A5 TRPC4 ADCY7 TMEM150C SERPINE2 DUSP23 GPNMB LINGO1 SLC5A12 ITGA4 LHFPL3 IGFBP3 SEMA3E IL1RAP WLS FLT3 CALCRL SPATA13 ARHGEF28 ST6GALNAC2 GLYCTK THSD7A TOX2 FBN2 NDRG1 ARHGEF37 NOS1 PLEKHO1 S100A6 MEF2C TEC LIN7A SLC13A1 SNTG2 DOC2A SORCS3 CEP112 SGCA DGKB RGS13 RARRES1 NPFFR1 CREB3L2 NRG3 LAMA1 MCM6 TAF1C TSC22D1 RASGRP1 GAS7 PTGS1 ENO4 COL5A1 EBPL SLC5A7 PROKR2 LGI1 CLRN2 NOTCH2 C1QL1 NR1H4 FBLN1 FGF10 GPR12 ARHGAP24 TEKT5 CHAT ST3GAL6 LGR6 SEC14L5 COL11A2 PXYLP1 AHNAK AKAP13 P2RY1 PENK FAM163A LPL LPCAT2 PDE7B AK5 CHST15 FAM114A1 WNT5B BACE2 GPR153 EPHX2 ARID5A PPP1R18 RFTN1 SGPP2 RUNX1T1 SP7 NRTN SLC22A23 GPRC5B ARHGEF26 FAM20A PNOC RPH3AL EPHA5 DAB2 VCL MMP14 PERP RAB37 NRN1L FGF18 EGFL6 APCDD1 SPON1 STK32A PKIB PLP1 POPDC1 ADAMTSL2 CRIP2 DEPTOR TGM2 C1QTNF1 SCN5A PDE4D PIK3C2G TGFB2 GNG7 TGFBR2 SLC16A12 NTNG1 EGR1 EMILIN3 CHRNA5 MEDAG HTR3A PTPRT ESRRB CACNA1H GABRA2 KCNJ6 WDR49 DMRTB1 OLFM3 OTOF PAM LMO3 SCN9A EFEMP1 COL6A5 COL6A3 SEZ6 ACHE FXYD6 CLRN1 MCC SEMA6D TSPAN12 FLI1 RAMP3 CDH24 TMEM114 PTGDS ACAN UST MAGI3 CALD1 CHRNB4 FILIP1L PTPRZ1 RASSF2 AQP5 SGCD MYH14 VASN CRISPLD1 LAMA4 PROM1 DOCK4 OTOGL KLHL1 SLC1A2 HES1 SLC30A3 CHSY3 IGSF3 COL9A2 HRH1 IKZF2 NFIA DNAH5 TGFBI SLC38A4 CDH9 ADRA1B B3GAT2 HS3ST5 SH3BP4 SNCA CBLN2 ATP12A VIPR2 NFIX HSBP1L1 DGKK PRR16 LAMP5 STARD5 EYA2 NFKBIZ SNTB1 ZMAT4 S1PR3 TECTA ECHDC2 GREB1 LYZL4 PLEKHB1 ZFPM2 RNF122 SPC25 GPR26 FKBP5 SLC22A3 SPSB4 CRB1 CDHR1 ST8SIA2 ANKRD6 CYBRD1 DYSF LXN CCDC136 ENOX2 L3MBTL4 RXFP2 SCGN COL25A1 MRM1 EGFR GPX3 RELN GAD2 GLRA3 CDH2 PLD5 STXBP6 CXCL6 SV2B COLGALT2 ARHGAP18 OSTF1 SYNDIG1 EDN1 RET ITGA6 MYL1 DLK1 ZFHX4 SPP1 DNAH9 DCDC2 MMP17 SOX6 TGFBR1 TYW5 NDST3 SGCZ SDK2 SLC35D2 WNT7A ADCY2 UNC13C TBC1D4 CHRM2 NPY EIF2AK2 GPC5 DLGAP1 KCTD4 GFRA2 DDO CDCA7 ETV6 OGFRL1 VIPR1 TRIB2 VIP INSC CALCB FBXO32 GJC1 DRD2 LTBP1 COL14A1 CNTN5 ARAP2 TTC39A COL5A2 CHST9 TNNI3K ACRBP IL15RA KCNV1 TMEM255B RAPGEF5 GABRG3 STK32B CALB2 PCSK5 PLA2G4A NTSR2 GSX2 MAN1A1 CREB3L1 NEK7 OPRK1 HSPB3 KLHL40 SRPX2 TBC1D8B CCBE1 TMEM132C MEIS1 LIMA1 CHRNA2 MUC15 CCDC60 PREX2 CDH4 GRM8 ROR1 SNCG SLC4A4 GDPD2 ST6GALNAC5 PTPRE THBS1 ENPEP IRF5 ANKMY1 SPOCK1 SYTL5 TRPC5OS HPSE SLIT1 TMEM255A RGSL1 AFF1 KCNS3 ANTXR2 KCNS1 GADD45A RAB3B AMDHD1 IGF1 ADAMTS15 SLC35F3 INTU TTYH2 SFRP1 SPATA1 APOE GAS2L3 CLSTN2 SLC7A2 EGLN3 PDE11A PLCZ1 CRH PCNT GPRIN3 RBM24 KIT RELL1 NXPH4 PDGFRA SOHLH1 RIMBP2 TMEM132D TNFAIP6 SALL1 CTHRC1 PAX6 MAML3 ACVR1C BANF2 GRXCR2 KRT12 RGS6 GRPR IGFBP6 PIK3R1 PLD1 RREB1 OXTR ITGB4 TMEM132E PTGES SYT6 CDH13 KRT79 VAMP1 LATS2 MKRN2OS ADRA1A NRGN P2RX7 UCP2 RBM20 IRS4 FAT1 NMNAT3 SLCO5A1 CIDEA ILDR2 OVOL2 CD83 SEMA3A HPCAL1 PROB1 PARM1 CELF4 PTPRK FJX1 TRPC5 CCDC178 STK33 CALB1 LGI3 IGFBP7 AGTRAP HTR4 SLC9A3 KCNK9 NPAS1 KRT7 SCUBE2 ME3 CCDC141 NPTX2 GDF10 MBNL3 RASSF4 ROR2 ERBB4 MATN2 TMTC2 NKD2 SYT10 ZMIZ1 IL4R ADD3 LSP1 ANXA2 KCNC4 KRT20 MBOAT1 ST18 BCAN TRIM36 EFCAB6 AREG SMOC1 PTH2R PTER WIPF3 PRKCG SHISA2 IL12A SALL3 PTPRU TGFB3 TMEM229B POU6F2 ARHGEF6 GLDN LYPD6B ELK3 PPP1R1B ASB2 AQP6 FGD3 GAS1 FAM135B FN1 TNS1 RGS4 ZBTB18 PRKD3 GABRD PTPRM DKK3 CCSER1 KIF6 COLEC12 MASP1 GRM7 FGD5 PLEKHG1 PRKCQ KCNK10 KCNIP2 PLCE1 SNAI2 RTN4RL1 ITGBL1 SCRG1 HTR7 ANO1 CFTR P2RX3 PYGM FBLN5 SLC30A10 UNC5C HMGN5 EDARADD SLIT2 ID3 CST6 MYO1E HS3ST3A1 CXCR4 MIA CABLES1 PLEKHA2 WNT5A HAPLN4 TMEM215 NGF PLAGL1 PCTP INPP4B ATP8B1 VSTM2L DPF3 GADD45B EMP2 PGF PDGFD SFRP2 EFNB2 LCK CCDC122 WNT2 SMIM1 ALOXE3 RTN4R POPDC3 NPNT GRIN2A CXCL12 A4GALT SAPCD1 PODXL MACROD2 GULP1 NHLRC1 MPP7 PVALB PEX5L SLC44A5 EPHA3 OPCML APOD FFAR4 TIAM2 RASL11A NR4A3 GRIK3 BAMBI PLCG2 WWC1 SEMA5B RTN4RL2 MYO3A GFRA1 ATP11C SFXN5 STON1 DACH2 TRPM3 ANK1 ANO4 CXCL14 ARHGAP29 SH3RF1 SLC4A10 TMEFF2 B2M DUSP4 TMEM72 LHX6 HSPB8 OCLN MME HTR2A TUFT1 IFI35 VSTM2A RELT GLCE SLC16A3 BMP7 BCAM CA2 GRK5 KRT9 ADAMTSL3 ZNF831 HIF3A HAS2 PIEZO2 GRIA1 RALYL NOD1 FSTL4 MOB3B ARSI LCT ITGA9 SLC2A13 KLHL14 FZD6 PLOD2 PLCH1 CD44 MYH3 LARP1B CA10 CDH20 PADI1 CYGB NPY1R LMAN1L PLEKHD1 LYPD6 SMC2 CHST7 BRINP3 MVP TMEM44 TMCC3 RFFL TACR3 PRDM1 SEMA7A MGAT4C SPRY1 PROX1 IGFBP2 GNA14 CACNA2D3 THSD7B UBE2L6 ATP4A SV2C ANO3 ZNF423 NDNF JAM2 SMAD3 ANKRD34C CHRNA3 IGSF9 PIEZO1 LINGO2 TRPC7 SLC39A8 TENM4 PREX1 NPSR1 SKAP1 EZR RXRG CABP7 STK32C IQGAP2 CNIH3 CDA MCTP2 STXBP2 TPM2 IGFBP4 VWC2L FBLN2 ADAMTSL5 SYNPO2 ACER2 SCN4B COBL P2RX2 RAB6A ACOT12 BCAR3 FZD5 NEDD9 RGS16 JAG1 RSPO4 COBLL1 CRYAB PDE1A TSHR GLP2R GPR176 PRLR EDA COX6A2 SOX9 TMEFF1 PXDC1 SHISA9 DDR2 MYPN NPPC NACC2 TCF7L1 CPNE7 MFGE8 PKP2 CEP83 PDE4B PLSCR4 CEMIP SHH ANGPT1 NR2F2 ENPP2 CRTAC1 PTCHD1 CDH22 NFIB MEGF10 GXYLT2 FRAS1 NTSR1 CDH18 SLC25A13 PAQR5 RGS9 NPY5R SAG TCN2 GRHL1 CAST TIPE3 KCNQ5 CACNG5 GBE1 ZEB1 CNIH2 PAPLN CHODL PALLD MYBPC1 GPR156 GLUL CDKN1C TSPAN14 GPRC5C FRMD4B KLHDC8A RBP4 RXFP1 EYA1 KCNN3 RAB3C ETS1 MAP3K6 IGSF11 ETV4 PHACTR1 CPNE5 SLC6A1 MAPK4 CPNE2 PTGER4 SOX8 FGD6 COL16A1 SATB1 MRPL45 TSPAN18 SYNM NXPH2 NRP1 TMEM200A RPRM CDKN1A TPPP3 RAI14 KLHL4 GPR6 ALK KLHL33 DBP SLC7A14 MYO3B RSPO3 SDK1 RGCC CCNA1 NETO1 SPARCL1 DOC2B BOC PCSK2 KRTCAP3 TREM2 RASD2 FGF1 NECAB1 DACT1 NT5E CPNE4 KCNJ16 LDB2 ACKR3 MGLL CORIN ARHGAP6 SGK1 STK17B KCNN2 ADAM12 BMP3 DSC2 UNC5B ASIC1 NR2E1 PPARGC1A ANKFN1 NCKAP5 CACNA2D1 LYPD1 TSHZ1 MB21D2 NPTX1 RARB TPH2 PHLDB2 PLTP MYH13 LRRC55
Column: mmc2.xlsx-mouse_MetaMarkers-gene

Genes (1267): TRIM67 GRM7 PTPRB CRIP3 HOMER3 STEAP3 SV2C KCTD6 RXRG ELK3 GADD45B OCLN GREM2 GEM THRSP HPSE2 IL20RA COLGALT2 MYO1E INPP4B TNC ARHGAP36 PPP1R1C EPHA3 AP1S3 CDH20 CTH ANKFN1 HAS2 CHST9 LZTS1 COL25A1 PREX2 ADAMTS18 SHROOM3 MEPE IGFBP7 NOS1 MEDAG PCSK1 TMEM200A ETV6 RGS8 CRYAB NFIA NID2 SDK2 ADRA1A MEIS1 SEMA3F PTH2R VWC2L HCRTR1 CYBRD1 PHLDB2 NOTCH2 SNX7 TAC1 HMBOX1 TTC34 SORCS1 PRR16 POU3F4 CXCL12 NRTN SOCS2 NTNG1 KCTD16 FAM20A RGS9 PLCL1 PTPRZ1 STARD5 PARM1 KIF26A STK32B RET COL5A2 RSPO2 CA12 NFIB LRRC63 PROM1 GPR153 SYT9 FGD6 COX6A2 LRRC2 NPNT LRRC38 HS3ST1 BRINP3 MYO16 DNASE1L3 SLC7A2 FBXL7 ADAMTS12 SLC13A1 SHISA8 ANXA4 PTPN3 TPD52L1 FAM89A PMEPA1 BMP2 TENM1 KCNS1 TMEM123 ADAMTS3 INPP5J VIM CREB3L1 VCAN DOC2A SRPK3 TRPC6 HPGD NKD2 SERPINF1 FRMD6 CDH4 RIT2 SCN5A MEGF11 HS3ST5 SLC16A12 AHR IGFBP5 MMD2 MEGF10 GRM3 SRPX2 MDGA1 WIF1 UBE2L6 IGSF3 LIFR RAI14 GRM1 RELT GPR101 NACC2 CRYGS CYP26A1 DNAH2 THSD4 LHX6 CNTN6 PIP5K1B PLEKHO1 NDST3 EOGT IL36R LRIG3 TGFBR2 SPAG17 CAV1 TTC29 TMEM255B GRIK3 B2M PALLD VSTM2B ARHGAP31 NPPC OGFRL1 IMPA2 PIEZO2 LMO7 PLEKHB1 HELB IGSF1 CDHR1 COL6A2 MYO1B RNF122 EYA2 GSX2 TSPAN9 NPY HS3ST3A1 PRLR MAMLD1 FIGN SORCS3 LRP4 SST TNFAIP6 HSPB8 HPSE CCDC60 LRRC36 DTL TRPC3 PTGS2 EGF KIAA1614 KHDRBS2 PLAT SRGAP1 DRD5 TENM3 ADRA2C RORA CA2 SFMBT2 MAGI3 RFTN1 JAM2 TSPAN14 LTBP1 LGR6 MYH11 PRKG2 SPACA1 PPARGC1A KCNQ5 GALNT10 SFRP1 EPS8 CNIH3 MME MYOF DYSF ITGA8 ZCCHC24 GOLIM4 PLSCR4 ITGBL1 ARHGAP15 GRIN3A SCN9A GLP1R BCAM NUCB2 RASSF6 BCAN EFCAB6 TIPE3 KHDRBS3 ITGA7 CCBE1 DIO2 LSP1 ASB2 HHIP CHEK2 BARD1 FRAS1 RALYL SULF1 PGF SPARCL1 FABP7 TP53I11 CYGB CHN2 CPLX1 KCNJ2 NKAIN3 CALN1 DSCAM PVALB KCTD4 SYNDIG1L ST6GALNAC2 GPR26 HS3ST2 ADAMTSL2 ITGA1 FAM114A1 CHST11 ADCY2 CBLN2 IRS4 RAB3IP STON1 SLC44A5 SALL1 HGF CMKLR1 CALB2 DPT CLDN11 TEKT5 GLYCTK CDC14A COL8A1 AARD RTN4RL2 CWH43 NTNG2 EDN3 SLC30A3 FFAR4 ARHGEF28 ADM RND2 TMCC3 DRAXIN PRKCG ELOVL2 CD36 PRKG1 COL19A1 FAT4 PKIB HSPB6 ELFN1 DHRS3 RGMA GAS2L3 GABRA5 PDGFRB NYAP2 PAPPA KCNK9 STK32A STK33 TRHR DCN LTBP2 MAN1A1 ADRA2A MAML2 CABP7 TRIM36 CHRNA5 FGF10 SHH RUNX1 COL5A3 SCNN1G GPRC5C ELL2 B3GAT2 CPNE5 GPR156 VIPR2 OLFM3 CD34 MEI4 TACR1 GPR88 IL1R1 KCNAB3 AGTRAP PLEKHG1 PIK3C2G COL4A4 LPL GPR176 HSBP1L1 RAMP3 TSHZ2 FREM1 SPOCK1 PCED1B CHRNA3 FKBP5 CRIP2 ARHGAP29 RASSF7 PODXL MAN1C1 HTR2A SOX6 FBXO32 NCAPH SNTG2 DCDC2 RGS10 DUSP14 WWC1 ADRA1B CRHBP ADAMTS1 WIPF3 PHACTR2 TRPC4 HIF3A SVEP1 ARHGEF37 SGK1 SMOC2 POU6F2 FXYD6 TNS3 NPY1R ETV4 ALK ARPP21 GPRC5B NSUN7 SKAP1 PXDC1 GPC5 LIPC RYR3 ARHGAP28 SEC14L5 BAMBI PDGFRA SCN4B MAP3K6 LDLR ZNF423 COBLL1 GPR149 IGF1 SCUBE2 BACE2 PAMR1 INTS12 PENK IGFBP3 UST TRHDE KRT20 WNT10A ITGA9 KCNJ5 ADAMTS17 SEMA5A ADAM33 SOX8 NPFFR2 LHX2 FAM124A DOCK5 AMOT ELMO1 DNAH6 TRIM55 RASGRP1 ENPP2 KCNT2 SPC25 ITIH5 MSR1 SYNDIG1 TIMELESS SCRG1 PLD5 MOXD1 SRGN TNNT1 CA5A COL9A1 SMIM1 ETS1 TMEM215 CRH CYYR1 C5AR1 TSPAN18 TPPP3 RARB TMEM182 THSD7A MAEL PRKD3 DNAH9 GDF10 PERP CDH23 SEMA3A RELN ISOC1 NKX2-8 ENOX2 EPHX2 FZD6 SNCA SPHKAP MN1 ID3 PTH1R CACNA1E LDB2 COL14A1 ADAMTS5 PRDM8 LMO1 TMEM163 TTC39A LAMP5 CA3 GPX3 CD44 KDR PLA2G7 CHAT ITGA11 VAMP1 GALNT13 LAMB1 EMID1 ADAMTS16 SEMA5B SP5 SLC25A24 SLC35F3 ME3 POSTN ILDR2 INPPL1 CDCA7 LAMC3 PKP2 ST6GAL2 PTGDS SH3BP4 NEDD9 RAB34 SCML4 CDH13 ANXA13 DPP10 LRRC55 PLTP GULP1 KANK4 DGKB GRPR SEZ6 NCKAP5 GAP43 LMAN1L CHRDL1 CFTR TNFSF11 NES EDNRA IKZF2 SMOC1 COL4A3 PAWR TMEM108 ADAMTS2 MITF RSPO3 NRP2 FJX1 GRXCR2 WNT7A PLXDC2 ADORA1 THBS1 PAQR5 PNOC CREB3L2 COL4A2 USP43 COL5A1 CRISPLD2 RBM20 TPH2 OSTN MPP7 GMNC ACVR1C NPY2R IGFBP4 ZFPM2 CNTNAP4 MYPN TEX15 ACKR3 GADD45A FOXO6 ARHGAP42 CCDC102A MYO3B CALCRL EPHA4 SPON1 CCK HTR7 UNC5D HTR3A FMO1 ANGPT1 MYO3A NTN1 ARHGAP6 RGCC SYDE2 MCTP1 TLL1 C1QTNF7 TSHZ1 FMN1 SMC2 S100A6 MAMDC2 FBLN5 GRB14 PWWP2B NR4A2 SORCS2 ADAMTSL5 NMU PTPN13 FAM184B ADAMTSL3 NRP1 SGCZ INF2 GJC1 KIT POC1A ZNF831 UNC5C SGCD INHBB FAM222A PDLIM3 CUBN VGLL3 CCNA1 HOMER2 KMO GRIK4 CRB1 BMP3 KCNIP2 STXBP6 COL11A1 LPCAT2 PDE1A PTGDR MYB BCHE HCRTR2 LYPD6 SLIT2 NXPH2 GDA IL34 BCL11A HEPH INSL6 PALMD KIF6 SLC25A48 ABCB5 ADAMTS9 SCUBE3 RAB3B KCNK13 CBLC DPF3 FAM163B HAPLN1 CRTAC1 NTSR2 ACSS1 ZBTB7C NPTX2 CA10 HPCAL1 EGLN3 ZNF804B SPATA13 L3MBTL4 VIP DRD3 SYT6 PLEKHA7 SCUBE1 CTNNA3 AQP6 HSPB3 ESRRG CRISPLD1 ADAM12 NTSR1 KRTCAP3 GPR151 SOX13 LDLRAD3 ST18 PIEZO1 WDR49 WNT5A PDYN TRIB2 MMP17 C1QL2 DKK2 DGKH TCN2 TGM2 HHAT SGPP2 RBM24 CCSER1 VGLL4 FGFR2 TGFA SRL IL13RA1 LYPD1 PAX6 RGS4 PLCE1 PDZD2 SLC27A6 DOK5 NPR3 CIDEA CDH9 DDR2 TLE3 NR1H4 DDO GPR139 RASL11A KLHL13 CHRM2 NKAIN1 PLEKHD1 PDCL2 IGFBP6 RGMB LRP8 DGKG DOCK4 SAXO6 TGFB2 NETO1 CHRNA2 P2RX3 CBLN4 CA1 CDH24 TNFSF15 CDCA7L CORIN KLHL33 FOXO1 GRIA4 P2RX7 ST6GALNAC5 GLRA3 CHODL COL12A1 ADAMTS6 TSHZ3 FSTL4 ADAMTS15 NKX2-1 PHACTR1 UNC13C NPFFR1 CPNE4 MYO5B CARHSP1 OPRK1 EDA TSPAN12 NWD2 MCTP2 PPFIBP2 TH FAM135B EGFR NR2E1 PDE6C ZAR1 DACT1 PEX5L NID1 SOX9 CHRNB3 EDARADD RRAD SBSPON PAPSS2 ANO4 KCNMB4 ACHE TM6SF1 DLGAP2 CBLN1 MB21D2 CUX2 DACH2 ANKRD34B MGAT4C SEMA6D CALB1 SACK1B ST6GAL1 SALL3 SLC16A9 AGBL1 FBXO17 CDON ITGB4 LIN7A EDN1 MPPED1 HTR3B LRRC3B TRPM3 BCAR3 RGS16 RBP4 EDIL3 CRHR2 KRT79 BOC HRH1 GNG4 SLC26A4 SDK1 SEMA6A RGS3 RPS6KA2 SUSD2 KLHDC8A P2RY1 MAPK4 GDPD2 PCDH20 FAT1 PCDH15 TNS1 IL15RA AQP5 TGFB3 TMEM204 RAMP1 RPH3AL FGFR3 CXCL6 PXYLP1 PELI2 EGFL6 NRG3 TOX KCNE4 MSRB3 SLC38A4 ZNF703 CHD7 TBC1D8B SLC7A3 LAMA4 CDA TMEM51 ADAMTS8 GABRA2 SLC41A3 CA4 LAYN SP7 ACAN LYPD6B FLI1 PDGFD RARRES1 CDH22 RPRM TMEM132C ATP8B1 HAUS8 MYLK NR2F2 IFI35 PREX1 GPNMB ARHGEF26 PDZRN4 LUZP2 ITGAX GFRA2 FAM163A PAM FGD5 TMEM114 EXPH5 GRM8 IL15 DRD2 NECAB2 MATN2 NDNF PLXDC1 ARSI TRPC7 DAB2 GRIK1 IGFBP2 AKAP13 RANBP3L PDE3A PTGER3 PDGFRL IBSP BLM NXPH3 AHNAK NFIX LIMD1 MCUR1 KRT9 SMTN ENPEP TMEM255A EYA1 KRT12 INSC PTPRK RORB TOX2 SLC9A2 CXCL14 CPLX3 QPCT ISG20 PTGIR KLHL40 CRYBG3 CRLF1 TLL2 SLCO2A1 ANTXR2 CPNE2 OXTR TMEFF1 KLHL4 ADAMTSL1 TMEM44 HS3ST4 BCL2L11 SPINT2 PYGM ADARB2 BCAS1 KLHL14 MPPED2 PLD1 SFRP2 AFAP1L1 SNCG PROX1 GNAT3 PCSK2 EZR MYH14 HTR4 ANO3 SLCO5A1 KCTD8 TMEM132D RSPO4 RNF182 CADPS2 TMEM132E ANKRD31 XYLT1 C1QL1 EFEMP1 CALD1 WNT3 SH3RF2 DCLK3 KCNH8 MYRFL KCNK10 ARID5A ADORA2B GSG1L LHFPL5 DKK1 TGFBI GFRA1 OCA2 GABRD PTPRH DNAH5 ABCC2 FLT1 LACC1 VRK1 MYBPC1 SPHK1 PRRX1 BMP7 TPM2 VSTM2L DMRTB1 RIMBP2 RAPGEF5 ATP10A NRSN1 EYA4 NEFL FBLN2 GLT8D2 PLOD2 RPS6KA5 PLEKHH2 FAT3 HMCN1 CACNA2D3 SPSB4 TNNI3K KCNN3 MASP1 SHISA2 ETV1 PCBP3 AOX1 HS6ST2 SV2B TEC KCNJ4 IGSF11 SAMD3 OTOF CPNE8 WNT2 RASD2 CYP1B1 TANC1 VAV3 SMAD3 FRMPD1 NPTX1 PCDH18 ASCL1 MPDZ GDF7 GPR6 FBN2 CACNA2D1 RGS6 ANKRD34C SLC6A7 RASSF4 LATS2 CDH1 PRDM1 NECAB1 GLRA2 CSGALNACT1 BSPRY PTPRT NMBR FRZB NTF3 STARD13 PXDN STAC COL4A1 CTSC SNAI2 PDE9A SEZ6L RXFP1 GRIN2C CXCR4 AMIGO2 SLC1A3 IL12A IGF2BP3 EMP2 ST8SIA4 CALCB CORO6 ANXA5 RASSF10 BMP6 FAM107A ST3GAL1 ITGA6 F3 NGFR COL16A1 VIPR1 UNC5B TCF15 RUNX1T1 MIA ANXA2 ATP11C TMTC2 SEMA3E LRTM1 TRPS1 KCNC3 WNT16 PLA2G3 BCL11B NGF BMPER KLHL1 RASSF2 PID1 CARD10 ARHGAP24 CNTN5 NEK7 FGD3 ASIC1 TTN EPHB6 SLC22A3 RGS22 FGF18 MYH13 DUSP4 THSD7B SEMA3C TOX3 CAPS2 MAML3 EMILIN2 CACNA1H FRMD4B NELL1 ESRRB KCNG1 PCDH19 WLS PDE11A CACHD1 LRFN2 LHFPL3 PTPRU NPAS1 HAPLN4 LMO2 ZBTB18 CCNG2 PLS3 SERPINE2 ROR2 RAPGEF3 SPP1 NETO2 SLC30A10 FSTL5 C1QTNF1 WNT7B COLEC12 OPRM1 SLC9A9 PCSK5 NRGN TMEM26 DPYSL3 SPATA1 CARTPT CLIC5 GPR12 MGLL GPRIN3 FILIP1 GRID2 SLC5A8 SASH1 PDPN CLRN1 SCTR MBP GRAMD1C AK5 PLEKHA2 CHRNA6 OSTF1 SATB1 ST8SIA2 IL17RD SLC39A8 MDFIC NT5E ANO1 PLCH1 DRD1 PTCHD1 GPC4 NRG1 TMC5 GAS1 FLT3 AFF1 P2RX2 LCP1 PRKCH IQGAP2 IL7 TRPC5 SHISA9 MYCN PTCHD4 ASIC4 RTP4 FNDC1 TMEM233 NPY5R RUNX2 PROKR2 NPSR1 RNF144B KCNS3 PRKCB SGCA PROK2 PTGER2 PDGFC CHSY3 ARAP2 KIF23 AMDHD1 CA8 CACNG5 ST3GAL6 CHST8 DMRT2 POPDC3 ADAM28 KCNV1 GLDN STC1 MYL1 EDNRB RFFL CEMIP CDH6 CDKN1C KCNG4 SYT10 PIK3R1 NDRG1 S1PR3 IPCEF1 SLC5A7 DNAJC5G HMGN5 SLIT3 SLC4A4 RAB31 WNT5B ST8SIA6 AGMAT ITGA4 TECTA MAB21L1 SLC5A5 ROR1 SLC35D3 CHST7 GRK5 KREMEN2 SCGN GXYLT2 KIFC3 NXPH4 PRKCQ PTK2B MYO1D DGKK
Column: mmc2.xlsx-mammalian_MetaMarkers-gene

Genes (176): KCNN4 KCNG3 GABRD KCNB1 KCNV2 RYR3 FKBP1B GABRA2 KCNIP4 KCNJ4 SLC17A6 KCNIP2 CLIC6 KCNC4 SESTD1 SLC17A7 GLRB GRIK4 GABRA6 KCNS3 KCNV1 SCNN1G CACNA1F KCNIP3 MCU CCDC51 TRPC4 KCNE4 CACNA1G LRRC52 CACNB1 GABRB2 CATSPER3 GRIK3 ANO1 ABCB8 BEST1 KCND2 CACNA2D3 KCNQ3 GABRG3 CACNA1A PDE4B RYR2 CACNA1D SCN9A LRRC26 KCNG4 KCNA2 SCNN1A SCN2B SCN4B CACNA1E KCNJ2 KCND3 KCNH5 CALM3 HCN4 GABRR3 PRKACA GABRP KCNN1 KCNJ5 SCNN1B SCN11A CACNB3 SCN1B GRIK2 KCNH4 KCNIP1 CALM1 KCNG1 SCN3A PDE4D SNAP25 KCNJ6 KCNAB3 GABRA1 EFCAB9 KCNA1 GABRA4 CACNG2 CASQ2 ABCC8 DLG2 CACNA2D1 AKAP6 CACNG8 KCNAB1 CATSPERB HCN3 OSTM1 KCNS1 CACNA1S KCNS2 CATSPER1 GLRA3 CLCC1 CACHD1 CACNA2D2 CTTN GRIK5 STAC3 CFTR KCNMB3 HCN1 KCND1 PKD2L1 KCNMA1 SCN3B KCNQ4 CACNG7 KCNA3 KCNK6 KCNE3 GABRB3 BEST3 MICU1 GABRG2 SMDT1 CACNG3 KCNMB4 TTYH2 GRIK1 MICU3 MICU2 CNTNAP2 SCN5A GABRR2 CLCN2 CACNB4 KCNK1 SCN8A CACNA1I CACNA2D4 CACNG4 ASPH CATSPER4 DPP10 GLRA1 KCNJ16 ATP2A1 KCNH2 TRPV6 KCNC1 KCNJ3 DPP6 TRPC5 MFSD8 LRRC38 KCNK2 LRRC55 CLIC5 CLIC3 CACNA1H KCNC2 KCNJ14 AMIGO1 DLG4 SLC26A6 CACNG1 KCNC3 KCNQ5 GLRA2 CACNA1B CLCN7 SCN10A KCNMB1 KCNMB2 SCN4A KCNH1 KCNQ1 ANO6 GABRA5 CACNA1C KCNAB2
Column: mmc3.xlsx-Sheet1-gene

Paper: PMC13639153
